Paper: PMC2873438
Gene lists read by software from the paper's tables and supplementary files (Rummagene). Names were converted to human gene symbols, whatever the organism studied; row order is not kept.

Column: 1476-4598-9-81.nxml--Gene_name
Caption: expressed proteins were defined as statistically significant based on two criteria: 1 intensity alterations >**2**  Proteins identified by LC MS/MSMIFPPIAIF5A1H2AVPEBP1PRDX6PGAM11433ZTPISPSME1ECHMANXA4ANXA5AK1C1AK1C3ENOAK1C19K1C18PGK1IDHCK2C8CH60UGDHGLUD1ACY1GSTO1UBCCOF1AN32BANXA3H12G3PALDRAK1C2AK1BAC1QBPRL6PCBP2HSP71ECHAANXA6HS71LPDIA4ATPBKPYMPDIA1P5CSDESPKU86CAND1KU70S100A6CAPNS1ANXA1IL18TKTPFN1PDHA1SETHS90AH2A2APCBP1LMNA
Genes (39): XRCC6 S100A6 H2AZ2 ANXA5 C1QBP PEBP1 SET IL18 SPAG1 ANXA3 PGK1 HSPA8 LMNA TKT HADHA ANXA6 ANXA1 ALDH18A1 GSTO1 PSME1 P4HB PDHA1 GLUD1 KRT8 CAPNS1 PPIA ANXA4 UGDH PGAM1 PCBP2 PRDX6 MIF UBC ABCD2 PCBP1 PDIA4 ACY1 PFN1 CAND1
